Paper: PMC12891613
Gene lists read by software from the paper's tables and supplementary files (Rummagene). Names were converted to human gene symbols, whatever the organism studied; row order is not kept.

Column: 41598_2026_Article_36084.nxml-Table_1-Target_gene
Genes (5): CYP1A1, CYP1A2, GAPDH, KRT18, KRT19
